Source: Rummagene, which extracts columns of genes from supplementary tables. Genes are given as human symbols even where the study used another organism, and not in the table's order.

Genes (170): ACVR2A, ADAM19, ADAM23, AKAP12, ANXA1, ANXA5, AR, ARHGAP15, ARHGAP5, ARID5B, ARL6IP5, ASPH, BARX1, BIRC3, BMP2, C1orf162, CADM1, CANX, CAPG, CAVIN1, CCR4, CCR8, CD200R1, CD82, CDK2AP2, CDO1, CFAP36, CFAP95, CHDH, CHGB, CISD2, CLECL1, CMTM8, CRIP2, CSGALNACT1, CTSA, CXCL13, CYLD, CYSLTR1, DEGS1, DHRS7, DNAJB9, DSTN, DUSP23, EDN3, EEPD1, EGLN3, ERN1, FAS, FKBP2, FNIP2, FRY, FXYD1, FXYD5, FXYD7, GALT, GATA3, GCNT1, GCSAM, GLIPR1, GNAQ, GPR146, GPR171, GPR183, GSTK1, HPGDS, HSP90B1, HSPA5, ICAM2, IL10RA, IL17RB, IL2, IL2RA, IL3, IL32, IL4R, IL7R, INPP4B, IRX3, ITGB1, KRT1, KRT7, KRTAP5-2, LAT2, LDHB, LMO4, LOXL1, LSR, LTB, MAP3K1, MGST3, MYDGF, NCF4, NEFL, NEFM, NIBAN1, NOSIP, NR3C1, NRIP3, OSM, P4HB, PDIA6, PI16, PKP2, PLP2, PLPP5, PPIB, PRDM1, PRKG1, PRSS3, PTGDR2, PTGER2, PTH2, RAMP3, RGS16, RPL36AL, RPLP0, RTN4, RUNX2, S100A11, S100A4, SAMSN1, SEC11C, SEC61A1, SEC61B, SEC61G, SELL, SEMA5A, SEPTIN11, SERP1, SLC40A1, SND1, SNED1, SORL1, SPCS2, SSR3, SSR4, ST6GALNAC1, STT3B, SUSD4, TAMALIN, TESPA1, TEX15, TIAM1, TIMP1, TLCD2, TM4SF5, TMED10, TMEM258, TMEM273, TMPRSS11E, TNFRSF11A, TNFRSF18, TNFRSF4, TNFSF10, TOB1, TPO, TRADD, TRAM1, TRAT1, TXNIP, USP46, VIM, WDR86, XBP1, ZBTB16, ZFP36L2, ZNF365, ZNF462, ZP1
Column: 41592_2025_2793_MOESM5_ESM.xlsx-S2_-_cGEP_Top_Genes-Unnamed_1

Genes (104): ABHD17A, ADGRG5, ADRB2, AKR1C3, ALOX5AP, APMAP, APOBEC3G, ARL4C, C1orf21, CCL4, CCL5, CD160, CD247, CD300A, CD7, CEBPD, CLIC1, CLIC3, COL13A1, COL6A2, CST7, CTBP2, CTSW, CXXC5, DBN1, DDAH2, DTHD1, DUSP2, EFHD2, EPHX4, FCGR3A, FEZ1, FGR, FHL3, FKBP11, GABARAPL1, GLRX, GNLY, GPR65, GZMA, GZMB, GZMM, H3-3B, HCST, HLA-A, HLA-B, HLA-C, HOPX, HPGD, ID2, IFNGR1, IL12RB2, IL18RAP, IL2RB, ITGAM, ITGAX, KIR3DL1, KIR3DL2, KLRB1, KLRC1, KLRD1, KLRG1, KLRK1, LAG3, LIM2, LITAF, LYAR, MAP3K8, MATK, MYBL1, MYOM2, NCAM1, NCR3, NKG7, PIK3AP1, PLAAT3, PLAC8, PLEK, PRF1, PTGDS, PTMS, PTPN6, PYHIN1, RHOC, RRAS2, S100B, S1PR5, SAMD3, SEPTIN7, SH2D2A, SLAMF7, SPON2, SRGN, SYNGR1, SYTL2, TBX21, TFCP2L1, TGFBR3, TLE1, TPST2, TYROBP, UBB, XCL2, ZBTB16
Column: 41592_2025_2793_MOESM5_ESM.xlsx-S2_-_cGEP_Top_Genes-Unnamed_2

Genes (172): ACP5, ADSL, ANKRD55, AP3M2, AQP3, ARHGDIB, ARID5B, ARMH1, ARPC1B, ARPC3, ATP5F1E, B2M, BBLN, BLVRA, CAPZB, CCDC167, CCDC50, CD2, CD27, CD28, CD37, CD3D, CD4, CD40LG, CD5, CD52, CD82, CD84, CDCA7, CITED2, CMTM7, CMTM8, CNN2, CORO1B, COTL1, CPA5, CPM, CPNE7, CRIP1, CTSB, CXCR5, DEK, DUSP5, DYNLL1, EEPD1, ELOVL5, EPSTI1, EVI2B, F5, FBLN7, FBXL8, FHIP2A, FKBP5, FTH1, FYB1, FYN, GAPDH, GIMAP4, GIMAP7, GMFG, GOLGA7, GPR183, GSTK1, GYPC, H2AJ, H2AZ1, H3-3A, HDIP1, HINT1, HMGB1, ICA1, ICOS, IFITM1, IGFBP4, IGFL2, IL21, IL6R, IL6ST, ITGA4, ITGB1, ITM2A, JPT1, KLRB1, KSR2, LAPTM5, LAT, LCK, LGALS9, LIMD2, LIMS1, LIMS2, LTB, LY96, MAF, MAGEH1, MARCKSL1, MCUB, MEOX1, METTL8, MIS18BP1, MYL6B, NAB1, NAP1L4, NCOR2, NDUFA12, NECAP2, NOSIP, NPDC1, NR3C1, OAZ1, OPTN, PASK, PBXIP1, PDCD1, PFN1, PGM2L1, PHACTR2, PHEX, PIM2, PLAC8, PPP1CC, PPP2R5C, PTPRC, PVALB, RAC2, RILPL2, RNASET2, RNF19A, SELL, SEPTIN6, SESN3, SIRPG, SLC25A5, SLC2A3, SLC9A9, SMC4, SMCO4, SNX6, SPOCK2, SRGN, ST6GALNAC1, ST8SIA1, SUMO1, SUMO2, SUSD3, TAGLN2, TBC1D4, TCF7, THADA, TIFA, TIGIT, TLK1, TMEM123, TMEM156, TMSB10, TMSB4X, TOX, TOX2, TP53INP1, TPR, TRADD, TRAT1, TRIB2, TRIM8, TSHZ2, UCP2, USP10, USP46, YPEL3, YWHAB, ZC2HC1A, ZNRF1
Column: 41592_2025_2793_MOESM5_ESM.xlsx-S2_-_cGEP_Top_Genes-Unnamed_3

Genes (160): ABCB1, ADGRG1, AKAP5, ANTKMT, AOAH, APMAP, AREG, ARHGAP9, ATP8B4, B3GNT7, BNC2, CAPN12, CATSPER1, CCL3, CCL5, CCNJL, CD160, CD244, CD247, CD300A, CD63, CD7, CEMIP2, CEP78, CHST2, CLIC3, CMC1, CRTAM, CST7, CTBP2, CTSW, CXCR2, CXXC5, CYBA, CYRIA, DBN1, DRAXIN, EXOC1L, FCER1G, FCGR3A, FCRL3, FCRL6, FES, FGR, G6PD, GAS7, GCSAM, GFOD1, GNLY, GNPTAB, GOLIM4, GSTP1, GZMB, HAVCR2, HCST, HDGFL3, HOPX, HOXA10, HSH2D, IFITM1, IFITM2, IFITM3, IGFBP7, IKZF2, IL2RB, IRF8, ITGAD, ITGAX, ITGB2, KIR2DL1, KIR2DL3, KIR2DL4, KIR3DL1, KIR3DL2, KIR3DL3, KLRC1, KLRC2, KLRC3, KLRC4, KLRD1, KLRF1, KLRF2, KRT81, KRT86, LAT2, LGALS1, LGALS9B, LGALS9C, LILRB1, LIMK1, LITAF, LYN, LYST, MAFF, MAPK1, MATK, MBP, MCTP2, METRNL, MLC1, NCAM1, NCR1, NCR3, NKG7, NMUR1, OSBPL5, PDE4A, PDGFD, PDLIM1, PIK3AP1, PIK3R1, PITPNC1, PLAAT3, PLAC8, PLCG2, PRDM16, PRDX5, PRF1, PRKACB, PRSS57, PTGDR, PTGDS, RAMP1, RASSF1, RHOC, RIN3, RRAS2, S1PR5, SEPTIN7, SERPINB6, SH2D1B, SH2D2A, SIGLEC7, SKAP2, SLA2, SOST, SPECC1, SPRY2, STARD3NL, STYK1, SYK, SYNGR1, TBX21, TENT5A, TFCP2L1, TIGIT, TKTL1, TLE1, TM6SF1, TMEM178A, TNFRSF9, TPST2, TTC38, TXK, TYROBP, VAV3, VCAM1, XCL1, XCL2, ZMAT4
Column: 41592_2025_2793_MOESM5_ESM.xlsx-S2_-_cGEP_Top_Genes-Unnamed_4

Genes (178): ADAM19, ADCY1, ADGRB2, AHR, ALOX5AP, AMOTL1, ANKRD28, ASPH, ATF7IP2, ATP1A4, BACE2, BBLN, BCAT1, BFSP2, C13orf42, C19orf33, CACNA1D, CAPG, CASQ1, CCDC71L, CCDC86, CCR10, CCR3, CCR9, CCS, CD200R1, CD200R1L, CD80, CDH1, CDKN2A, CFAP36, CHDH, CHGB, CHST11, CISD2, CMTM6, COL9A2, COTL1, CREB3L3, CRLF2, CSF2, CYBRD1, DENND1B, DNAJC2, DNER, DUSP6, EEF2, EGLN3, ERI1, ERN1, ERO1A, FAM107B, FAM124B, FANK1, FFAR3, FGF20, FSCN1, FSTL4, FTL, GAB2, GADD45G, GAP43, GATA3, GMPR2, GNA15, GNAQ, GPR25, GPR42, GUCY1A1, H3-3A, HLA-C, HLF, HPGD, HPGDS, HTR1F, IBTK, IL10RA, IL13, IL17RB, IL1A, IL2, IL32, IL33R, IL4, IL5, IL9R, IMPACT, ITGA1, ITM2C, KCNMA1, KIAA1549, KIF3A, KIF5B, KLRB1, KNL1, LAT2, LDHB, LIF, LMO4, LOXL1, LZTFL1, MAF, MBOAT2, MGLL, MRC1, MSRB3, MT-CO1, NAMPT, NFKBIA, NIBAN1, NR3C1, NRIP3, NTRK1, NXPH3, OSBPL1A, P4HB, PARVB, PDCD4, PDE4A, PDLIM5, PHLDA1, PHTF2, PKIB, PLAAT3, PLIN2, PLN, PNMT, PPARG, PPIB, PPP1R1C, PRKG1, PRNP, PSMC2, PTGDR2, PTGER3, PTPN5, RAB37, RBM47, RBPMS, RGS11, RHBDD2, RPLP0, RPLP1, RPS4Y1, RTN4, RYR2, S100P, SCART1, SCHIP1, SCN2A, SEC11C, SEC61B, SEC61G, SLAMF1, SLC25A33, SLC27A2, SNED1, SOX4, SRGN, SSR4, TBXAS1, TCN1, TESPA1, TMEM273, TNFRSF11A, TNFRSF18, TNFRSF19, TNFSF10, TNFSF11, TP53I3, TRPM6, TTLL10, TXN, YBX1, ZC2HC1A, ZC3HAV1L, ZG16B, ZP1
Column: 41592_2025_2793_MOESM5_ESM.xlsx-S2_-_cGEP_Top_Genes-Unnamed_5

Genes (169): ABCB1, ABRACL, ADAM19, ADAM23, AFDN, ALOX5, ANK1, AQP3, ARHGAP15, ARL4A, AUTS2, B3GALT2, BHLHE40, BIRC3, CACNA2D4, CALM1, CAPG, CCDC107, CCL20, CCR2, CCR6, CD28, CD4, CD40LG, CD52, CERK, CFAP36, CFH, CHN1, CISH, CMTM6, COL5A3, CR1, CTSA, CTSH, CYP4B1, DAB1, DDIT4, DPP4, DST, DUSP16, DYNLT3, EGLN3, ELK3, ELOVL4, EMP3, ERN1, FHL1, FKBP11, FLT3LG, FRMD4B, FRY, FURIN, FUT7, FXYD5, GNA15, GPR15, GPR25, GPR65, GREM2, HLF, HNRNPUL1, HRH4, HSD11B1, ICAM2, IER5, IFI44, IL17RE, IL1R1, IL2RA, IL32, IL4I1, IL7R, ITGB1, ITM2B, JAML, KAT2B, KDSR, KIF5C, KLRB1, LGALS3, LIMS1, LST1, LTB, LTK, MAF, MAP3K1, MAP3K4, MAPK10, MATN2, MB21D2, MCAM, MDFIC, MYC, NCAPG2, NCF4, NEFL, NFKBIA, NMU, NOSIP, NPDC1, NR1D1, NSG1, NTN4, NTRK2, ODF2L, OSM, OSTF1, PAG1, PBXIP1, PDE4D, PERP, PI16, PLCB1, PLP2, PNP, PRDM1, PTPN13, RARG, RBMS1, REEP3, REEP5, RHBDL1, RIPK2, RORA, RORC, RPL14, RPLP0, RPS19, RPS6KA3, RUNX2, S100A10, S100A11, S100A4, S100A6, SASH1, SATB1, SESN1, SLAMF1, SMAP1, SPOCK2, SRPX, SSR3, TAMALIN, TIFA, TIMP1, TMEM156, TMEM273, TNFAIP3, TNFRSF18, TNFRSF25, TNFRSF4, TNFSF13B, TOB1, TPO, TPT1, TRIQK, TSPAN15, TSPAN18, TTC39C, USP10, USP46, VCL, VIM, YWHAH, ZC2HC1A, ZFP36L1, ZNF462, ZNRF1
Column: 41592_2025_2793_MOESM5_ESM.xlsx-S2_-_cGEP_Top_Genes-Unnamed_6

Genes (185): ABCB1, ABI3, ADGRG3, ADRB1, AGTRAP, AIF1, ALOX5AP, ANTKMT, AOAH, APBA2, APOBEC3G, APOBEC3H, ARPC3, ARRB2, ATP1B1, ATP5F1E, ATP5MG, ATP5MK, ATP8A1, ATP8B4, BCAS4, C12orf75, CAPG, CAPN12, CARD19, CCL5, CCR1, CCR9, CD101, CD160, CD2, CD226, CD244, CD248, CD3D, CD3E, CD52, CD53, CD63, CD7, CD8A, CD8B, CD8B2, CD9, CD96, CD99, CHCHD10, CHST12, CKLF, CLEC2B, CLIC1, CLIC3, COTL1, COX6A2, CTSA, CTSD, CTSW, CXCR3, CXCR6, CYBA, DAPK2, DBN1, DHRS7, DOCK5, DPF3, DRAP1, DRAXIN, DSTN, EMB, EVL, FES, FKBP11, FXYD2, GABARAPL1, GALNT2, GFPT2, GLIPR1, GLIPR2, GLUL, GNLY, GOLIM4, GPR171, GPR25, GRAP2, GSTP1, GUK1, GYG1, GZMA, GZMB, HCST, HDGFL3, HOPX, ID2, IDH2, IFI27L2, IFITM2, IFITM3, IL2RB, IL32, ITGA1, ITGAE, ITGAX, ITGB7, ITM2C, JAML, KIR2DL4, KLRC1, KLRC2, KLRC3, KLRC4, KLRD1, KLRK1, KRT81, LAG3, LCP1, LDLRAD4, LGALS1, LGALS3, LSP1, LY6E, LYAR, MATK, MPST, MSN, MVB12B, MXRA7, MYL12A, MYL12B, NBL1, NCAM1, NCOR2, NCR3, NELL2, NT5E, NUCB2, OSTF1, OXNAD1, PARP8, PAXX, PECAM1, PERP, PGK1, PLAAT3, PLP2, PRDX6, PRF1, PRR5, PRSS38, PTGER2, PTMS, PTPN22, PYCARD, RABAC1, RGS18, RPS24, RUNX3, S100A4, S100A6, SCCPDH, SCML4, SCUBE1, SEPTIN11, SH3BGRL3, SLA2, SLC27A2, SPINK2, SPNS3, SPRY1, SRGAP3, STYK1, SYNGR1, SYTL2, TBCD, TESC, TMEM14C, TMEM200A, TMIGD2, TMSB4X, TNIP3, TPST2, XCL1, XCL2, YBX3, ZNF683, ZYX
Column: 41592_2025_2793_MOESM5_ESM.xlsx-S2_-_cGEP_Top_Genes-Unnamed_7

Genes (167): ABRACL, ACTB, ACTG1, ADAM12, AIRE, ANXA2, ANXA5, AQP3, ARHGDIB, ARL3, ARPC1B, ARPC3, ATOX1, ATP5F1B, ATP5F1C, B3GALT2, BAK1, BIRC5, BLK, BZW1, C2CD4B, CA10, CA2, CALM1, CASR, CCL20, CCNB2, CCR9, CD28, CD52, CD59, CDC20, CDCA7, CDKN2A, CEND1, CEP57, CES1, CITED2, CLIC3, COL5A3, CORO1A, CPNE7, CREB3L3, CREG2, CTSH, CXCR6, DEK, E2F2, EML1, ENTPD1, FAM111B, FAM124B, FLNA, FSD1, FURIN, FUT7, GALM, GAPDH, GBP5, GDE1, GMFG, GNA15, GOLIM4, GPR25, H2AZ1, H3-3A, H3C7, HLF, HPGD, HRH4, HSP90AA1, HYCC1, IFI44, IL12RB1, IL17A, IL17F, IL1R1, IL1R2, IL22, IL26, IL3RA, INPP1, ITGA4, ITPKA, JAML, KIF18B, KIF20A, LAPTM5, LCN6, LGALS3, LGR4, LHX1, LIMS1, LMO4, LRP12, LSP1, LTK, LZTFL1, MAP3K4, MATN2, MCAM, MREG, MRPL10, MSC, MT-CO1, NCOR2, NDUFV2, NMRK1, NMU, NR1D1, NTRK2, OSTF1, PCBP1, PEPD, PFN1, PKHD1, PKMYT1, PLD1, PPIA, PPP1CA, PPY, PRDX3, PROK2, PRR5, PSMA4, PTPN13, PTPRD, RAP1B, REEP3, RGS6, RORA, RORC, RRM1, RRM2, RTL3, S100A4, S100A6, S100P, S1PR4, SASH3, SIRPG, SLC25A5, SLC6A3, SMCO4, SMOX, SPOCK2, STMN1, STON2, TENM4, TK1, TMEM167A, TMIGD2, TMPRSS3, TNFRSF18, TNFRSF25, TNFSF15, TP63, TPM4, TRIB2, TXN, UCP2, WDR1, WSCD2, YWHAH, YWHAQ, ZC2HC1A, ZNRF1
Column: 41592_2025_2793_MOESM5_ESM.xlsx-S2_-_cGEP_Top_Genes-Unnamed_8

Genes (170): A1BG, ABLIM1, ACTN1, AIF1, ANKRD26, ANTKMT, AP1M1, APBA2, APEX1, ARMCX1, ARMH1, ATM, ATP8A1, BACH2, BCAS4, BTF3, C19orf81, CA6, CAMK4, CARS1, CCDC57, CCR7, CD248, CD27, CD55, CD7, CD79A, CD8A, CD8B, CD8B2, CEP41, CFAP97D2, CLEC11A, COX7C, CPA5, CPNE2, CRTAM, CTSA, CTSW, DBN1, DSC1, DSEL, ECRG4, FBLN2, FBXO32, FCGBP, FCMR, FKBP5, FOXP1, GALNT2, GPR155, GYPC, HLA-DOA, IL7R, IMPDH2, ITGA6, ITM2C, KLF2, KLRC4, KLRK1, LBH, LDHB, LDLRAP1, LEF1, LEPROTL1, LRRN3, LSR, MAML2, MEST, MGAT4A, MMP28, MT1F, MT3, MTSS2, MXRA8, NAA16, NDFIP1, NELL2, NOG, NOSIP, NPM1, NPPC, NRCAM, NSG1, NT5E, NUCB2, OXNAD1, PABPC1, PADI4, PASK, PCED1B, PCSK1N, PDE3B, PDE6G, PECAM1, PGLYRP1, PHGDH, PIK3IP1, PRCD, PRKAR1B, PRL, PRMT2, PTK7, PTPRK, RACK1, RCAN3, REG4, RETREG1, RGS10, RIPOR2, ROBO1, RPL10A, RPL12, RPL14, RPL28, RPL32, RPLP0, RPS12, RPS13, RPS21, RPS23, RPS24, RPS28, RPS4Y1, RPS5, RPS9, RPSA, RUNX2, S100B, SARAF, SATB1, SCCPDH, SCGB3A1, SCML1, SELL, SEMA4D, SEPTIN11, SEPTIN6, SERINC5, SERPINF1, SFRP5, SH3BGRL2, SH3YL1, SLC7A3, SMAP2, SNED1, SNN, SNRK, SOX4, SPINK2, SPINT2, STK17A, TBXA2R, TCF7, TGFBR2, THEMIS, TLE5, TMEM123, TOB1, TRABD2A, TSPAN32, TTC24, TXK, TXNIP, USP11, YBX3, ZBED3, ZCCHC12, ZNF22, ZNF496
Column: 41592_2025_2793_MOESM5_ESM.xlsx-S2_-_cGEP_Top_Genes-Unnamed_9

Genes (166): ABLIM1, ACTN1, ADTRP, AIF1, AK5, ANKRD55, ANP32B, ARMH1, ATM, BACH2, BEX3, C1orf162, CAMK4, CCR7, CD27, CD55, CD7, CDCA7L, CELA1, CERS6, CHMP7, CMTM8, COL18A1, DGKA, EEF1A1, EEF1B2, EEF1G, EEF2, EIF2S3, EIF3E, EIF3H, EIF4B, EPHX2, FAU, FCMR, FHIT, FOXP1, FYB1, GIMAP1, GIMAP4, GIMAP7, GYPC, IGF1R, IL6R, IL6ST, ITGA6, KLF2, KLF3, LDHB, LDLRAP1, LEF1, LEPROTL1, LIMD2, LMO7, LRRN3, LYPD3, MAL, MAML2, MMP28, MYC, NACA, NDFIP1, NELL2, NET1, NOG, NOP53, NOSIP, NPM1, NUCB2, OXNAD1, PABPC1, PASK, PDK1, PIK3IP1, PIM2, PLAC8, PRKCA, PRMT2, RACK1, RASGRP2, RCAN3, RETREG1, RGS10, RIPOR2, RPL10, RPL10A, RPL11, RPL12, RPL13, RPL14, RPL18, RPL18A, RPL19, RPL21, RPL22, RPL23, RPL24, RPL28, RPL29, RPL3, RPL30, RPL31, RPL32, RPL34, RPL35A, RPL36, RPL37, RPL38, RPL39, RPL4, RPL5, RPL6, RPL7, RPL7A, RPL8, RPL9, RPLP2, RPS10, RPS12, RPS13, RPS14, RPS15, RPS15A, RPS16, RPS18, RPS2, RPS20, RPS21, RPS23, RPS25, RPS27, RPS27A, RPS28, RPS3, RPS3A, RPS4X, RPS5, RPS6, RPS7, RPS8, RPS9, RPSA, S1PR1, SARAF, SATB1, SCML1, SELL, SERINC5, SESN3, SH3YL1, SOCS3, ST13, SULT1B1, TAF4B, TCEA3, TCF7, TESPA1, TMEM123, TMEM243, TMIGD2, TOMM7, TPT1, TRABD2A, TSHZ2, TXK, UBA52
Column: 41592_2025_2793_MOESM5_ESM.xlsx-S2_-_cGEP_Top_Genes-Unnamed_10

Genes (164): ACP5, ACTG2, AKIP1, ANKS1B, ARG1, ARHGDIB, ARID5B, B2M, BACH1, BARD1, BATF, BCAS1, BFSP2, BIRC3, BTG3, CALM3, CARD16, CASK, CCDC141, CCM2, CCNG2, CCR3, CCR4, CCR6, CCR8, CD177, CD27, CD70, CDKN1B, CEACAM4, CLNK, CORO1B, CPNE2, CSF2RB, CTLA4, CTSA, CTSC, CUL9, DNAH8, DNPH1, DOK2, DUSP10, DUSP16, DUSP4, ENTPD1, EPB41, ETS1, EZR, F5, FANK1, FAS, FCMR, FCRL3, FOXP3, GADD45A, GBP2, GBP5, GK, GLCCI1, GLRX, GNG8, H3-3A, HACD1, HAPLN3, HLA-A, HPGD, HS3ST3B1, HTATIP2, ICA1, ICOS, ID3, IKZF2, IKZF4, IL10RA, IL1R1, IL1R2, IL2RA, IL2RB, IL32, ISG20, LAIR2, LAYN, LGALS3, LMCD1, LRRC32, LSP1, MAGEH1, MAP3K1, MAST4, METTL27, MGST2, MYO5C, NABP1, NCF4, NCOR2, NIBAN1, NINJ2, NSD3, OAS1, OAZ1, PBXIP1, PELI1, PHACTR2, PHTF2, PIM2, PLCL1, PMAIP1, PMCH, POU2F2, PRDM1, PTGIR, PTTG1, RAB11FIP1, RBMS3, RGS1, RPS27L, RTKN2, S100A4, SAMHD1, SAT1, SELL, SELPLG, SEMA3G, SESN3, SETD7, SGMS1, SHMT2, SIRPG, SKAP1, SLC12A6, SLC16A10, SMCHD1, SOD1, SPATS2L, SPOCK2, STAM, SUMO2, TAFA2, TBC1D4, TENT5C, TIAM1, TIGIT, TMT1A, TNFRSF13B, TNFRSF18, TNFRSF1B, TNFRSF4, TNFRSF9, TOX, TRIB1, TSHR, TTC39C, TTN, TULP4, UBC, UCP2, UGP2, USP15, UTS2, VAV3, YPEL2, YWHAB, ZC2HC1A, ZC3H12D
Column: 41592_2025_2793_MOESM5_ESM.xlsx-S2_-_cGEP_Top_Genes-Unnamed_11

Genes (161): ABCB1, ABHD15, ACAA2, ADAM12, ADRB2, ALOX5AP, APOL3, AQP3, ARL4C, ATF7IP2, ATP5PO, B3GALT2, B3GNT8, BHLHE40, BLK, CA2, CACNA2D4, CAP2, CASP1, CCDC107, CCL20, CCL3L3, CCR1, CCR2, CCR5, CCR6, CD69, CEBPD, CERK, CFH, CKLF, COL5A1, COL5A3, COLQ, CPNE7, CTSA, CTSH, CXCR6, CXXC5, CYTH3, DAB2IP, DBN1, DPP4, DUSP1, ELK3, ELOVL4, EOMES, ERN1, FEZ1, FKBP11, FLT4, FSD1, FURIN, GALC, GBP5, GLRX, GPR171, GPR65, GTF3C1, GYG1, GZMA, GZMK, HOPX, HPGD, ID2, IFNGR1, IL17RE, IL18R1, IL18RAP, IL23R, IL26, IL4I1, IL7R, JAML, KDSR, KIF5C, KISS1, KIT, KLRB1, KLRG1, LAPTM5, LATS2, LCP1, LGALS3, LST1, LTB, LTK, LYAR, MATN2, MCAM, ME1, MGAT4A, MKNK1, MYBL1, NCR3, NEO1, NFKBIA, NR1D1, NRIP1, NTN4, ODF2L, OSTF1, P2RY14, PARP8, PDCD4, PDE4D, PERP, PHACTR2, PLA2G2C, PLCB1, PLD1, PLXND1, PNP, PRF1, PRR5, PRSS35, RAB18, RAB6B, RBL2, RBM24, RGS18, RGS2, RORA, RORC, RPLP0, RPLP1, RUNX2, S100A4, S100A6, S1PR5, SATB1, SCART1, SCRN1, SESN1, SH2D2A, SLAMF1, SLC4A10, SPART, SPOCK2, SPRY1, SPTSSB, SRPX, SYTL2, TBC1D31, THY1, TLE1, TMEM171, TMEM273, TMIGD2, TNFRSF25, TNFSF13B, TNFSF14, TPBG, TRIQK, TSPAN15, TTC39C, TYROBP, YWHAH, YWHAQ, ZBTB16, ZFP36L1
Column: 41592_2025_2793_MOESM5_ESM.xlsx-S2_-_cGEP_Top_Genes-Unnamed_12

Genes (165): ACE, AHNAK, ALOX5AP, ANTXR2, ANXA1, ARAP2, ARHGAP15, ARHGAP26, ARL4C, ATP1B1, B2M, B4GALT1, BHLHE40, BTG1, CAPN12, CAST, CCL5, CCR2, CCR9, CD2, CD226, CD300A, CD320, CD3E, CD4, CD40LG, CD52, CD82, CD96, CD99, CDC42EP3, CEBPB, CFH, CHD9, CKLF, CLDND1, CNBP, CXCR3, CXCR4, CYB561, DHRS3, DKK3, DNAJB1, DNAJC1, DPP4, DSEL, DUSP2, DYNLT3, E2F3, EDARADD, EMB, ERN1, EVA1B, FGFR1OP2, FHL1, FKBP11, FTL, FXYD2, FYN, GABARAPL2, GALM, GBP2, GBP4, GBP5, GIMAP4, GIMAP7, GLIPR1, GPR171, GPR65, GZMA, GZMK, HCST, HLA-A, HLA-B, HLA-C, HLA-E, HLA-F, HNRNPLL, HOPX, HOXB2, ID2, IGFBP3, IL10RA, IL18R1, IL32, IL7R, ITGA1, ITGA4, ITGB1, ITM2A, ITM2B, ITM2C, JAK1, KIF2A, KLF3, KLF6, KLRB1, KLRG1, LPIN2, LUZP1, LYAR, MAP7D3, MDFIC, MRPL10, MS4A1, MT-CYB, MT-ND1, MT-ND2, MYBL1, NCALD, NCF4, NELL2, NSG1, NT5E, ODF2L, PACSIN1, PARP8, PBXIP1, PDCD4, PDE4B, PERP, PIK3R1, PIM1, PLAAT4, PLCB1, PRDM1, PTGDR, PTGER2, PTPN4, RHOC, RPL36AL, RPS3, S100A10, S100A11, S100A4, S1PR4, SAMD3, SAMSN1, SESN1, SH3BP5, SLAMF1, SLF1, SMAD3, SMIM14, STOM, SYNE2, SYNM, TAGAP, TC2N, TGIF1, TIMP1, TMEM109, TMX4, TNFAIP3, TNFSF10, TPRG1, TRADD, TSC22D3, TUBA4A, TXNIP, UBXN11, UPP1, WHRN, XCL1, ZFP36L2
Column: 41592_2025_2793_MOESM5_ESM.xlsx-S2_-_cGEP_Top_Genes-Unnamed_13

Genes (170): ABI3, AKNA, AOAH, APMAP, APOBEC3G, ARAP2, ARHGAP25, ARPC5L, ATP5F1E, ATP5MJ, B2M, BTN3A2, C12orf75, C1orf21, CALM1, CBLB, CCL3, CCL3L1, CCL4, CCL4L2, CCL5, CCR5, CD160, CD244, CD27, CD3E, CD74, CD81, CD84, CD8A, CD8B, CD99, CEMIP2, CHI3L2, CLDND1, CLEC2B, CLIC1, CMC1, CNR2, CRTAM, CST7, CTSC, CTSW, CXCR4, CYBA, CYRIA, CYRIB, DENND2D, DKK3, DNAJC1, DTHD1, DUSP2, E2F3, ENC1, EOMES, F2R, FABP5, FCRL3, FCRL6, FGR, FYN, GABARAPL1, GABARAPL2, GIMAP4, GSTP1, GUK1, GYG1, GZMA, GZMH, GZMK, GZMM, HCST, HERPUD1, HLA-A, HLA-B, HLA-C, HLA-DMA, HLA-DPA1, HLA-DPB1, HLA-DQA1, HLA-DQA2, HLA-DQB1, HLA-DRB1, HLA-DRB5, HLA-E, HLA-F, IDH2, IKZF3, IL2RB, ITGAL, ITGB2, ITM2A, KIF21A, KLRC4, KLRD1, KLRF1, KLRG1, KLRK1, LAG3, LGR6, LITAF, LPCAT1, LYAR, LYST, MAP3K8, MATK, MBP, MCOLN2, MRPL10, MS4A1, MYL12B, NIN, NKG7, NUCB2, OAZ1, PATL2, PAXX, PDCD4, PDLIM1, PECAM1, PIK3AP1, PIK3R1, PIP4K2A, PLAAT3, PLAAT4, PLEK, PPP2R2B, PPP2R5C, PRKCH, PRR5L, PSMB9, PSME1, PTGDR, PTP4A2, PTPRC, PYHIN1, RAB27A, RAB9A, RUNX3, SAMD3, SEPTIN7, SH2D1A, SLAMF6, SLAMF7, SLC4A4, SRGN, STK17A, STOM, SYNE1, TERF2IP, TIGIT, TMSB4X, TNFRSF9, TNFSF9, TNIP3, TOX, TPRG1, TPST2, TRIR, TUBA4A, USP28, VCAM1, VIPR2, VNN2, WIPF1, XCL2, YBX3, ZBTB38, ZEB2, ZNF80
Column: 41592_2025_2793_MOESM5_ESM.xlsx-S2_-_cGEP_Top_Genes-Unnamed_14

Genes (192): ADAM19, ADGRG1, AKAP5, ALOX5AP, ANKRD28, ANKRD35, ANTXR2, ARHGAP10, ARID5B, ARL3, ATP8B4, B2M, BST2, C10orf67, CAMK1, CCDC50, CCR1, CD109, CD151, CD2, CD247, CD276, CD2BP2, CD320, CD3D, CD3E, CD4, CD59, CD63, CD7, CD99, CEBPB, CKLF, CLNS1A, CREM, CRIM1, CSF1, CSGALNACT1, CTHRC1, CTLA4, CTSB, CTSC, CTSD, CXCL13, CXCR6, CYBA, D2HGDH, DAPK2, DNPH1, DPF3, DUSP4, ELAPOR1, ENTPD1, ETV7, EVA1B, F2R, FAM3C, FKBP1A, FKBP5, FLT1, FTH1, FURIN, FXYD5, GABPB1, GALM, GAPDH, GBP2, GDE1, GK, GLDC, GNA15, GNAS, GNLY, GOLIM4, GSTA4, GUSB, H2AZ1, HAVCR2, HCST, HLA-A, HLA-C, HMHB1, HOPX, HSD11B1, ICAM3, ID2, IFITM2, IGFL2, IL10, IL21, IL26, IL2RG, IL32, IL6R, IL6ST, ITGA2, KCNK5, LAG3, LAIR2, LAPTM5, LGALS3, LHX1, LIMS1, LRRC28, MAF, MCAM, METRNL, MFHAS1, MYDGF, MYL6, MYO1E, MYO7A, NAMPT, NCOR2, NDUFV2, NFIL3, NICOL1, NPDC1, NR3C1, NUDT16, OTUD1, PDCD1, PDE4D, PDIA6, PELI1, PGAM1, PHEX, PHTF2, PIGT, PLPP1, PRDM1, PTMS, PTPN11, PTPN13, RAP1B, RBPJ, RDH10, RUNX2, S100A11, S100A4, SAP30, SDC4, SEC11A, SEM1, SERF2, SH2D2A, SIPA1L1, SLA, SLAMF1, SLC1A4, SLC27A2, SMOX, SNX9, SPATS2L, SPOCK2, SRGN, SSR4, STING1, SYNJ2, SYTL2, TBXAS1, TFRC, TGFB1I1, TIMP1, TMBIM6, TMEM59, TMEM70, TMSB10, TNFRSF18, TNFRSF1B, TNFRSF4, TNS3, TOX2, TP63, TPI1, TPST2, TRPS1, TSPAN13, TSPO, TXN, TYMP, UBALD2, UBE2E3, UCP2, UGP2, VDR, VSTM2L, WSB2, ZBED2, ZC3H12C, ZNF282, ZNRF1
Column: 41592_2025_2793_MOESM5_ESM.xlsx-S2_-_cGEP_Top_Genes-Unnamed_15

Genes (196): ACSBG1, ACTG1, ACTN1, ADD3, ADSL, ADTRP, AFF3, AKR1C1, AKR1C3, ANKRD34B, ANKRD55, AP3S1, APBB2, ARHGEF3, ARMH1, ASCL2, BBC3, BBLN, BTLA, C11orf96, C12orf57, CA8, CAV1, CCDC50, CCND3, CD200, CD27, CD3D, CD4, CD59, CD79A, CDH2, CDK14, CDK5R1, CEBPA, CEP128, CHGB, CHI3L2, CKAP4, CLDN1, CLEC11A, CNIH1, CNIH3, CORO1B, COTL1, CPA5, CPM, CSK, CTSB, CTTN, CUL3, CXCL13, CXCR5, CXXC5, DENND2D, DGKA, DGKG, DNAJB14, EDN3, ELAPOR1, ETS1, FAAH2, FAIM2, FAM107B, FBLN7, FGF13, FGFR1, FILIP1L, FKBP5, FLT1, FOXN2, FRMD4A, FYB1, FZD3, GABARAP, GFOD1, GLCCI1, GNG4, H1-10, H2AZ1, HAL, HEY1, HEYL, HIF1A, HIPK2, HPCAL1, HYKK, ICA1, ID3, IGFBP4, IL6R, IL6ST, IRAG2, ITGB8, ITM2A, ITPKB, KCNJ6, KIF26B, KSR2, LAT, LBH, LGALS9C, LGMN, LHFPL6, LIMD2, LIMS1, LIMS2, LMO7, LRRC8D, MAGEH1, MAP7, MCTP1, MME, MRC1, MT-CYB, MTUS1, MYL6B, NAB1, NAP1L4, NCALD, NFATC1, NFIA, NR3C1, NTRK3, NUCB2, NUDT16, PARD3, PASK, PDCD1, PEBP1, PEG10, PLCL2, PON2, POU2AF1, PPP1CC, PRKAR2B, PTHLH, PTPN11, PTPN13, PTPN14, PTPRCAP, PVALB, RAC2, RETREG1, RGS10, RNF19A, ROR1, RPH3A, RPL6, RPS8, SARDH, SCGB3A1, SEPTIN6, SEPTIN9, SERPINE2, SERTAD4, SESN1, SFXN1, SGCE, SGPP2, SH2D1A, SH3TC1, SLC25A46, SLC40A1, SLC7A10, SLC9A9, SMAD1, SMAP2, SMCO4, SMPDL3A, SREBF2, SRGN, ST8SIA1, SYT17, TBC1D4, TCF7, THADA, TIAM1, TIGIT, TLR9, TMEM123, TNFAIP8, TNFSF8, TOX, TOX2, TP53INP1, TPD52L1, TSHR, TSPAN12, TUBA3D, VOPP1, XXYLT1, YPEL2, YPEL3, ZFAT, ZNRF1
Column: 41592_2025_2793_MOESM5_ESM.xlsx-S2_-_cGEP_Top_Genes-Unnamed_16

Genes (180): ACSBG1, ADAMTS3, ADD3, AGFG1, AHI1, ANKRD34B, ARHGAP24, ARMH1, ATP5MC2, BASP1, BBLN, BCAS3, BCAT1, BMERB1, BTLA, CA8, CAV1, CAVIN3, CCDC50, CCDC6, CD109, CD200, CD27, CD59, CD82, CDK14, CDO1, CHGB, CHN1, CHRNA6, CLNK, CNIH1, CNKSR3, COL6A3, COL9A2, CORO1B, CPA5, CPM, CTHRC1, CTLA4, CTSB, CTTN, CXCL13, CYP7B1, DAZL, DBI, DGKH, DOK5, ELAPOR1, ELMO1, ENOX1, ETV7, F5, FABP5, FAIM2, FAM107B, FAM43A, FBLN7, FBXO27, FCMR, FGFR1, FGL2, FILIP1L, FKBP1A, FKBP5, FZD3, G0S2, GBP2, GEM, GFOD1, GK, GNG4, GRSF1, GSDME, H2AZ1, HACD1, HIF1A, HIPK2, HSD11B1, HSPA12A, ICA1, IGFBP4, IGFL2, IGFLR1, IL21, IL6ST, INPP5F, INSM1, IRAG2, ITGB8, ITM2A, JAG1, KCNJ2, KCNJ6, KDR, KIAA1217, KLHL42, KSR2, LBH, LHFPL6, LIMS1, LPL, LRRC8D, MAGEH1, MAL, MAP7, MEST, MRC1, MS4A6A, MYH6, MYL6B, NCOA7, NDUFV2, NEBL, NFATC1, NHS, NMB, NPDC1, NR3C1, NTRK2, NTRK3, PDCD1, PDE7B, PGAM1, PGM2L1, PHACTR2, PHEX, PKM, PMCH, PMP22, POU2AF1, PPP1CC, PROC, PTF1A, PTHLH, PTPN11, PVALB, RAB11FIP1, RBMS3, RDH10, RGS4, RNF19A, SEC11A, SERPINE2, SESN3, SFXN1, SH2D4A, SH3BGRL2, SIPA1L2, SLC28A3, SLC30A3, SLC9A7, SLCO5A1, SMCO4, SMIM10L2A, SMPDL3A, SMS, SNX9, SOD1, SRGN, TBC1D4, TIAM1, TIGIT, TMEM70, TNC, TNFSF11, TOX, TOX2, TPD52L1, TRIB1, TSHZ2, TSPAN12, TSPAN5, TUBA3D, TUBA3E, VSIR, WARS1, YWHAQ, ZBED2, ZCCHC12
Column: 41592_2025_2793_MOESM5_ESM.xlsx-S2_-_cGEP_Top_Genes-Unnamed_17

Genes (174): ACTN4, ADTRP, AIM2, ANKS1B, ANXA2, ANXA5, AQP3, ARHGDIB, ARPC1B, ARPC3, ATOX1, ATP5F1E, BAK1, BIK, BLVRA, C12orf75, CACYBP, CARHSP1, CCNA1, CCR2, CCR5, CCR9, CD2, CD28, CD38, CD3D, CD4, CD52, CD53, CD59, CD70, CD79B, CD86, CDC25B, CDH17, CDKN2A, CHAD, CMTM6, CNN2, COL5A3, CORO1A, CREG2, CRYBB1, CTLA4, CTSC, CTSH, CXCR3, CXCR6, DBI, DTHD1, DUSP6, DYNLL1, E2F2, ENO1, EPSTI1, EVA1B, F2R, F5, FAM174B, FAS, FCMR, FIRRM, FLNA, FOXB1, FRMD4B, FURIN, FUT7, GALM, GBP2, GDE1, GMFG, GNA15, GNAI2, GPR183, GPR25, GTF3C6, H3-3A, HAVCR2, HRH4, ICOS, IFI27, IFNG, IKZF3, IL10, IL1R1, IL1R2, IL21, IL2RA, IL32, IL6R, INPP1, IQGAP2, IRF4, JPT1, KRT24, LAG3, LAPTM5, LGALS1, LGALS3, LGMN, LGR4, LHX1, LIMS1, MAF, MPO, MYL6, MYL6B, MYO1G, MYO5A, MZB1, NAMPT, NDUFV2, NPDC1, OGDH, OSTF1, PARP1, PBXIP1, PDCD1, PGAM1, PIM2, PKHD1, PLS3, PMVK, POU2AF1, PPY, PRDM1, PRDX1, PTMS, PTPN2, RABGAP1L, RASGRP4, RBPJ, RGS1, RGS6, RPS27L, S100A10, S100A11, S100A4, S100A6, S1PR4, SEC11A, SELL, SELPLG, SH3BGRL3, SLCO4A1, SNX2, SPOCK2, SRGN, STING1, SUB1, TBC1D4, TENT5C, TK1, TLE5, TMEM167A, TMSB10, TMSB4X, TNFRSF18, TNFRSF1B, TNIP3, TOX2, TPM4, TRIB1, TRIB2, TSPO, TXN, TYMP, UCP2, WARS1, YWHAH, YWHAQ, ZBTB32, ZC2HC1A, ZC3H12D
Column: 41592_2025_2793_MOESM5_ESM.xlsx-S2_-_cGEP_Top_Genes-Unnamed_18

Paper: PMC12446064 (part 1 of 3)
